Paper: PMC6825138
Gene lists read by software from the paper's tables and supplementary files (Rummagene). Names were converted to human gene symbols, whatever the organism studied; row order is not kept.

Column: 41598_2019_52063_MOESM1_ESM.xlsx-5_NSAF-Gene_names
Caption: alterations caused by staphylococcal infections on the water buffalo milk proteome. A total of **1**  Supplementary file
Genes (708): A1BG, A2M, ABCG2, ABHD14B, ABRACL, ACLY, ACO1, ACOX1, ACSL1, ACSS2, ACTB, ACTG2, ACTN1, ACTN4, ACTR1B, ADSL, AHCY, AIF1, AIFM2, AK2, AKR1A1, AKR1B1, ALB, ALDH1A1, ALDH2, ALDH3B1, ALDH7A1, ALDH9A1, ALOX5AP, ALPL, ANGPTL4, ANP32B, ANXA3, ANXA8, AOC3, AP2A2, APCS, APMAP, APOA1, APOA2, APOA4, APOC3, APOD, APOE, APOH, APRT, ARF1, ARF4, ARG1, ARHGDIA, ARL15, ARPC1B, ARPC2, ARPC3, ARPC4, ARPC5, ARRB2, ART5, ASRGL1, ATG3, ATOX1, ATP2B4, AZGP1, B2M, BCL2L15, BGN, BLVRB, BMP1, BPI, BPNT1, BTD, C1GALT1C1, C1S, C1orf35, C2, C3, C4A, C4BPA, C5, C6, C7, C9, CAB39, CABP1, CALU, CAND1, CAP1, CAPG, CAPN1, CAPN2, CAPZA1, CAPZA2, CAPZB, CASP3, CAST, CAT, CCL2, CCNDBP1, CCT2, CCT3, CCT4, CCT6A, CCT7, CCT8, CD14, CD151, CD36, CD44, CD47, CD63, CD81, CD9, CDC37, CDC42, CDC42SE1, CDC50A, CDH1, CFD, CFL1, CHI3L1, CHIA, CHID1, CHMP1B, CIB1, CKB, CKM, CLDN3, CLDN4, CLEC3B, CLIC1, CLIC4, CLTA, CLTC, CLU, CNDP2, CNN2, CNP, CNPY3, COL1A1, COL6A1, COPS6, CORO7, COTL1, COX5A, COX5B, CPB2, CPNE1, CSN1S1, CSRP1, CST3, CTSB, CTSC, CTSD, CTSH, CTSS, CTSZ, CUTA, CXCL8, CYBA, CYBB, CYRIB, CYSTM1, DAG1, DARS1, DBNL, DBX1, DCTN2, DCXR, DDB1, DDOST, DDT, DDX19A, DDX56, DEFB4A, DENR, DHRS3, DLST, DNAJA1, DNAJA2, DNAJB11, DNM2, DNMT1, DPM3, DPYD, DPYSL2, ECHDC1, EEF1B2, EEF1D, EEF1G, EEF2, EFNA1, EHD1, EIF2S2, EIF4A1, EIF4A2, EIF5A, ENO1, ENPP2, ENPP3, ERH, ESD, ETF1, ETHE1, F11, F2, F5, F9, FABP3, FABP4, FABP5, FAM107B, FASN, FASTKD4, FBLN5, FBN1, FBXL14, FCER1G, FDPS, FETUB, FGA, FGB, FGG, FIS1, FKBP2, FKBP4, FLCN, FLOT2, FMOD, FN1, FOLR1, FST, FSTL1, FTL, FTMT, FUCA1, FUS, FXR1, FYN, GAA, GALE, GALM, GALNT1, GAMT, GBA1, GC, GDPGP1, GET3, GFRA2, GGPS1, GIPC2, GK, GLB1, GLT8D2, GLTP, GLUL, GMFB, GMFG, GNA11, GNA14, GNAI1, GNAO1, GNB1, GNB2, GNG2, GNPTG, GNS, GOLPH3L, GOT2, GPAT4, GPC1, GPD1, GPD2, GPI, GPX1, GSN, GSTP1, H1-1, H1-2, H2BC21, H6PD, HARS1, HDGF, HEBP1, HEXA, HK1, HP1BP3, HPRT1, HPX, HRG, HSF2, HSPA9, HSPE1, ICAM1, ICAM3, IDH2, IDH3A, IDI1, IFI30, IGF2, IGF2R, IGFBP2, IGFBP3, IGFBP4, IL16, IL1RN, IL34, IMPDH2, IST1, ITGB2, ITIH1, ITIH2, ITIH4, ITM2B, ITPR1, JUP, KLKB1, KNG1, KRT10, KRT14, KRT17, KRT19, KRT35, KRT5, KRT7, KRT75, KRT79, KRT8, LAMP1, LAMTOR5, LAP3, LASP1, LDHA, LDHB, LGALS1, LGALS3BP, LOXL4, LPL, LPO, LRRC59, LRRC8C, LSS, LTA4H, LTBP2, LTF, LYPLA1, LYST, M6PR, MAGOH, MAL2, MAOB, MAP1S, MAP4, MAPRE1, MARCKSL1, MBL2, MDH1, MEN1, METTL9, MFGE8, MGP, MIA3, MIF, MMP9, MOCS1, MRI1, MSN, MSRA, MT-ND2, MTAP, MTPN, MUC1, MUC15, MYDGF, MYH10, MYL6, NACA, NAGA, NAP1L1, NAP1L4, NARS1, NCF1, NCF2, NDRG1, NEDD8, NELL2, NEU1, NME2, NMI, NPC2, NPM1, NSDHL, NSFL1C, NT5C2, NUCB1, NUDC, NUDT22, NUTF2, ODAD3, OLFML3, OS9, OSTF1, P4HA1, PAK1, PARK7, PCBD1, PCBP1, PCMT1, PCP4L1, PDIA4, PDLIM1, PDLIM7, PDXK, PEX3, PFDN2, PFDN4, PFDN5, PFKFB2, PFKL, PFN1, PGAM1, PGK1, PGLS, PGLYRP1, PGM1, PGP, PGRMC1, PHB1, PHGDH, PHYHD1, PIGR, PITPNB, PLA2G3, PLAT, PLAUR, PLBD2, PLCG1, PLD3, PLG, PLS1, PLS3, PLSCR2, PMM2, POLR3C, POR, PPIA, PPIB, PPM1A, PPM1B, PPP1CA, PPP1CB, PPP2CA, PPP2R1A, PPP3CA, PPT2, PRCP, PRDX1, PRDX2, PRDX4, PRDX5, PRELP, PRKAR1A, PRKAR2A, PRKCSH, PRNP, PROC, PRPS1, PRSS23, PRXL2B, PSAP, PSMA1, PSMA2, PSMA3, PSMA4, PSMA5, PSMA6, PSMA7, PSMB1, PSMB10, PSMB2, PSMB3, PSMB4, PSMB6, PSMB8, PSMC2, PSMD11, PSMD13, PSMD4, PSMD5, PSMD9, PSME1, PSME2, PSME4, PTBP1, PTGES3, PTMA, PTMS, PTPRF, PTX3, PYGL, QDPR, RAB11B, RAB18, RAB1B, RAB21, RAB25, RAB27B, RAB3A, RAB5A, RAB5C, RAB6B, RAB8A, RAB8B, RAC1, RAC2, RAD23A, RAD23B, RAF1, RAN, RANBP1, RAP1A, RAP1B, RARS1, RBBP4, RBBP7, RBP4, REEP5, RHEB, RHOF, RIDA, RPL10A, RPL10L, RPL11, RPL12, RPL13, RPL14, RPL18, RPL19, RPL23, RPL24, RPL3, RPL30, RPL31, RPL32, RPL35, RPL36A, RPL37A, RPL5, RPL7A, RPL8, RPL9, RPLP0, RPLP1, RPLP2, RPS12, RPS13, RPS15A, RPS17, RPS18, RPS19, RPS2, RPS20, RPS21, RPS28, RPS3, RPS3A, RPS4X, RPS5, RPS6, RPS7, RPS8, RSU1, RUVBL2, S100A14, S100A16, S100A2, S100A8, S100A9, S100B, SAA4, SAMHD1, SAR1A, SAR1B, SASH3, SBNO2, SBSN, SCCPDH, SCGB2A2, SCIN, SCN2A, SDC2, SDF2, SDF2L1, SEPTIN6, SERINC3, SERPINA5, SERPINB1, SETD6, SFN, SGTA, SH3BGRL, SH3BGRL3, SH3YL1, SIL1, SIRPA, SKP1, SLC11A2, SLC16A1, SLC3A2, SLC6A8, SMPD1, SNAP29, SND1, SNRPC, SNRPD2, SNRPE, SNX1, SNX2, SNX3, SOD1, SOD2, SPCS3, SPP1, SREBF1, SRP54, SSB, ST6GAL1, STAT1, STAT3, STIP1, STK25, STMN1, STRAP, STX7, SUCLG1, SUCLG2, SUMF2, SVIL, SWAP70, SYCP3, TAGLN2, TAGLN3, TALDO1, TARS1, TARS3, TCEA1, TCN2, TF, TFB2M, TGFB2, TIMP1, TIPE2, TLR2, TMED9, TMEM219, TMEM263, TMEM59, TNFAIP8, TOLLIP, TOMM22, TPI1, TPM2, TPM3, TPMT, TPT1, TREM1, TSGA13, TSPAN6, TTR, TUBB, TUBB3, TUBB6, TXN, TXNDC12, TXNRD1, UBE2G2, UBE2L3, UBE2N, UBE2V1, UBL3, UCHL3, UFM1, UGP2, UMPS, UQCRC2, USP14, VAMP8, VASP, VCP, VDAC1, VDAC2, VIM, VNN1, VPS26A, VPS29, VPS35, VPS4B, VTA1, VWA1, WARS1, WDR1, XDH, YKT6, YWHAB, YWHAE, YWHAG, YWHAH, YWHAQ, YWHAZ

Column: 41598_2019_52063_MOESM1_ESM.xlsx-8_STRING_BP_Up-Gene_names
Caption: alterations caused by staphylococcal infections on the water buffalo milk proteome. A total of **1**  Supplementary file
Genes (38): ACTA1, ACTN1, ACTN4, ACTR2, ACTR3, ANXA1, ARHGDIB, ARPC1B, ARPC2, ARPC3, CAP1, CAPG, CAPZA1, CAPZB, CORO1A, FERMT3, FN1, GAPDH, GMFG, H1-1, HMGB1, HNRNPK, HRG, HSP90AA1, ITGB2, MYH10, PFN1, PLS1, PLS3, RAC2, TMSB4X, TUBA4A, TUBB4B, UBA1, VASP, VIM, VPS35, WDR1

Column: 41598_2019_52063_MOESM1_ESM.xlsx-8_STRING_BP_Up-Gene_names_1
Caption: alterations caused by staphylococcal infections on the water buffalo milk proteome. A total of **1**  Supplementary file
Genes (41): ACTN1, ACTN4, ANXA1, C1S, C4A, CAP1, CHI3L1, CORO1A, COTL1, CYBB, CYRIB, FERMT3, FN1, GAPDH, GPI, HMGB1, HMGB2, HNRNPA1, HNRNPA2B1, HNRNPK, HP, HRG, HSP90AA1, HSPD1, ITGB2, MMP9, MYH10, PGK1, PGLYRP1, PLG, PRDX5, RAC2, S100A8, SAA2, TMSB4X, TXN, UBA1, VASP, VCP, VIM, VPS35

Column: 41598_2019_52063_MOESM1_ESM.xlsx-8_STRING_BP_Up-Gene_names_2
Caption: alterations caused by staphylococcal infections on the water buffalo milk proteome. A total of **1**  Supplementary file
Genes (25): AHCY, ALDH2, ASRGL1, CAPN1, CLTC, ENO1, GAPDH, GPI, HMGB1, HSP90AA1, LTA4H, MMP9, PGK1, PGLYRP1, PSME1, PYGL, RETN, RIDA, S100A8, SDS, TPI1, UBA1, VCP, VIM, VPS35

Column: 41598_2019_52063_MOESM1_ESM.xlsx-8_STRING_BP_Up-Gene_names_3
Caption: alterations caused by staphylococcal infections on the water buffalo milk proteome. A total of **1**  Supplementary file
Genes (15): AHCY, CHI3L1, ENO1, GAPDH, GPI, LDHA, LDHB, PGK1, PGLYRP1, PNP, PYGL, SDS, TALDO1, TPI1, VCP

Column: 41598_2019_52063_MOESM1_ESM.xlsx-8_STRING_BP_Up-Gene_names_4
Caption: alterations caused by staphylococcal infections on the water buffalo milk proteome. A total of **1**  Supplementary file
Genes (25): ACTN1, ACTN4, ANXA1, CHI3L1, CLIC1, CLTC, CORO1A, CYBB, H1-1, HMGB1, HNRNPA1, HNRNPA2B1, HNRNPK, HRG, HSP90AA1, HSPB1, HSPD1, ITGB2, MYH10, PLS1, RAC2, S100A8, TXN, VCP, VPS35

Column: 41598_2019_52063_MOESM1_ESM.xlsx-8_STRING_BP_Up-Gene_names_5
Caption: alterations caused by staphylococcal infections on the water buffalo milk proteome. A total of **1**  Supplementary file
Genes (16): ACTA1, EIF4A1, GAPDH, H1-2, H2AC11, HMGB1, HMGB2, HNRNPA2B1, HNRNPK, HRG, PRDX5, RIDA, TXN, VIM, VPS35, YWHAQ

Column: 41598_2019_52063_MOESM1_ESM.xlsx-8_STRING_BP_Up-Gene_names_6
Caption: alterations caused by staphylococcal infections on the water buffalo milk proteome. A total of **1**  Supplementary file
Genes (5): ENO1, GAPDH, GPI, PGK1, TPI1

Column: 41598_2019_52063_MOESM1_ESM.xlsx-8_STRING_BP_Up-Gene_names_7
Caption: alterations caused by staphylococcal infections on the water buffalo milk proteome. A total of **1**  Supplementary file
Genes (16): ASRGL1, C1S, CAPN1, CNDP2, HRG, LTA4H, MMP9, PGK1, PLG, PRDX5, PSME1, S100A8, SERPINA3, SERPINB1, UBA1, VCP

Column: 41598_2019_52063_MOESM1_ESM.xlsx-8_STRING_BP_Up-Gene_names_8
Caption: alterations caused by staphylococcal infections on the water buffalo milk proteome. A total of **1**  Supplementary file
Genes (11): ALDH2, CYBB, GAPDH, HP, LDHA, LDHB, PGK1, PRDX5, PYGL, S100A8, TXN

Column: 41598_2019_52063_MOESM1_ESM.xlsx-10_STRING_BP_Down-Gene_names
Caption: alterations caused by staphylococcal infections on the water buffalo milk proteome. A total of **1**  Supplementary file
Genes (7): FASN, GPAM, LSS, NSDHL, PLBD2, PRXL2B, SLC16A1

Column: 41598_2019_52063_MOESM1_ESM.xlsx-10_STRING_BP_Down-Gene_names_1
Caption: alterations caused by staphylococcal infections on the water buffalo milk proteome. A total of **1**  Supplementary file
Genes (12): CHP1, CIB1, LRRC8C, MFGE8, NAPG, NSDHL, RAB25, S100B, SAR1A, SDC2, STC1, TIE1

Column: 41598_2019_52063_MOESM1_ESM.xlsx-10_STRING_BP_Down-Gene_names_2
Caption: alterations caused by staphylococcal infections on the water buffalo milk proteome. A total of **1**  Supplementary file
Genes (11): ATP2B4, CHP1, CIB1, FTMT, IGF2R, LRRC8C, NAPG, RAB25, SAR1A, SLC16A1, STC1

Column: 41598_2019_52063_MOESM1_ESM.xlsx-10_STRING_BP_Down-Gene_names_3
Caption: alterations caused by staphylococcal infections on the water buffalo milk proteome. A total of **1**  Supplementary file
Genes (6): ATP2B4, CHP1, FTMT, LRRC8C, SLC16A1, STC1

Column: 41598_2019_52063_MOESM1_ESM.xlsx-10_STRING_BP_Down-Gene_names_5
Caption: alterations caused by staphylococcal infections on the water buffalo milk proteome. A total of **1**  Supplementary file
Genes (6): CIB1, LRRC8C, RAB25, S100B, SDC2, STC1

Column: 41598_2019_52063_MOESM1_ESM.xlsx-10_STRING_BP_Down-Gene_names_6
Caption: alterations caused by staphylococcal infections on the water buffalo milk proteome. A total of **1**  Supplementary file
Genes (8): CHP1, CIB1, GNAO1, IGF2R, LRRC8C, NSDHL, PRXL2B, TIE1
